Paper: PMC8626557 (part 4 of 4)
Source: Rummagene, which extracts columns of genes from supplementary tables. Genes are given as human symbols even where the study used another organism, and not in the table's order.

Column: 41467_2021_26940_MOESM6_ESM.xlsx-A-Markers-Unnamed_7
Caption: Supplementary Data 3
Genes (1127): LIMS1 STX7 ORC6 NGLY1 OSM ANXA2 UPF2 CDC42SE1 SUN2 GRB2 PSMD7 ACOT7 GAS6 UBE2G2 ILF3 RAC1 ASXL1 SCPEP1 TAMALIN CX3CR1 CENPU KLRB1 CXXC5 EZH2 ASPM S100A11 TSPYL2 SAFB2 PPT1 GPNMB FKBP5 HMGN1 PFKFB3 EIF2AK4 SGK1 S100A6 BIRC5 DOK2 SELENOS SPTLC2 NINJ1 DAB2 SNRPG PABPC4 CCDC69 CCDC167 FCGRT GTSE1 SPI1 GOLGB1 CDCA5 PNISR ATG2A SEM1 HMGB1 UTRN PPP1R14A H2AC20 EPS15 HTRA1 DNAJB14 BATF ZNF292 QKI PRKCB HINT1 CCL20 MRPL27 ARAP2 PFN1 MERTK MYO1F NPC2 CCT5 SFT2D2 SAE1 GNPTAB RAB20 C12orf57 PRDX3 XRCC5 N4BP2L2 GPR183 SERPING1 BOD1L1 SREK1 YPEL5 TBC1D4 PSMA7 GAA CRYBG1 TMEM119 SSNA1 MAD2L1 THEMIS2 ETS1 IFNGR1 FOSL2 MKNK2 S100A8 GBP2 FKBP1A S100A9 FCER1G LY96 RALY CTSD TPM3 SEC61G IRF2BP2 SNRNP25 LY9 TMIGD3 TALDO1 HSP90B1 PSMB9 OTUD1 HAMP CAPG IFI27 SLC25A37 PAG1 SIRPG PHLDA1 PMAIP1 NDUFA6 RUBCN ZC3HAV1 NAMPT SUB1 LRP1 ISG20 IFI6 AGO2 RSRP1 VIM LSP1 CHORDC1 OGFRL1 THEMIS CD163 RGS2 LDHB TUBB PRELID1 RGS1 EEF2 IDH3A GBP1 DBI CCL3 JAK1 CYBA SLCO2B1 ARL6IP1 FOXP3 RNF144B CENPF CYFIP1 PARP9 H1-2 GFOD1 SNRNP70 SNX3 SUMO2 CDK2AP2 UBE2C PDCD5 CD69 TUBB4B MYO9B VEGFB LGMN GAL3ST4 RORA TNFRSF25 STOML2 CD37 VAMP8 CCNB2 TXN TNFSF13B JUND ZAP70 ASAH1 H1-5 B2M TBXAS1 RHBDF2 NLRP3 EIF5A PPM1G ZEB2 NFKB2 CD79A JUN SLFN5 RTKN2 OLFML3 PTAFR PARP14 MAFB LPCAT2 ZFHX3 MDH1 DUSP16 TPM4 DNASE2 PLAAT4 SLC43A2 SEMA4D AHNAK SUPT16H CD2 NCF1 NCAPG2 H1-3 CSF3R ACTR3 HOPX RRBP1 LCP1 CALHM6 PHF19 ARPC5 MYBL2 PLEK GPR34 CCL5 ZFAND5 TRABD SETD5 ZNF706 GNLY AOAH FOLR2 EIF3G GPR65 AZIN1 MS4A7 SMC3 CHMP1B DSE KCTD12 SH2B3 TSC22D3 ARHGAP24 PDK4 NR4A3 CD79B FDPS GIMAP7 CD74 CST3 SMC4 PSMA5 TXK SIVA1 MAP1A PPM1K BCL2L11 EGR1 LSM5 SERPINB6 GAPDH VPS37B NFKBIA SMC2 SARAF ARPC2 SNX2 PSMD8 HMGB2 FGD2 RFC4 TFRC UBE2L3 EIF3I CYB561A3 SYNE2 SYPL1 ENO1 NUDT5 TMEM176A KPNA2 SNX9 CDK1 GRINA FGFBP2 CD27 DEK NKG7 GAPT GIMAP1 CUX1 N4BP2L1 SIGLEC10 CCDC186 SLC20A1 USP36 LHFPL2 GATA3 OLR1 TREM2 CENPH RASSF1 VRK1 KIFC1 FRYL MACF1 SNRPD1 AREG CHCHD2 CD52 PLAC8 FCGBP METRNL TSPO CTSH APEX1 LYN BHLHE40 MCM3 AXL PSMB6 JPT1 HLA-DPB1 SMG1 HLA-DRB5 PBXIP1 CEP55 AP2M1 MBNL1 ASF1B PTRHD1 CTLA4 PRRC2C GMNN DRAM2 GSN HLA-DPA1 BCL11B PTPRE CASP1 BIN2 RGS16 TNIP1 HLA-DQB1 DNAJC9 C1QBP TK1 TIGIT CD28 NDUFB3 PSMA4 MZT2A FABP5 IRF4 TFDP1 NUDT1 RABGAP1L PIM2 RNASE1 SLBP IL2RA KLRD1 ABHD17A KLRC1 DNAJB1 TNFRSF4 ANKLE2 DUSP2 RCSD1 LGALS1 TPI1 PLD4 MCM2 UCP2 GZMK BASP1 PMEPA1 CKS2 SERPINA1 HPRT1 STK17B MS4A6A PTPN4 RASSF4 F2R MGST2 PKM PTPN1 BIRC3 RGS10 FCHSD2 C3 CARD16 DTYMK HERPUD1 NDUFV2 SRGAP2 USP8 PHACTR1 PCED1B C1orf54 NUDT21 BCL11A GLIPR2 BLOC1S1 PHB1 ITM2C TOP2A GRN PPP2R5C DUSP1 PLXDC2 TRIM44 STAM PALD1 PA2G4 CARHSP1 HLA-DQA1 UNC93B1 RNF213 GNL3 LAPTM4A ADORA3 ANKRD12 DDX17 YBX1 MVP FGD4 DENND2D PADI2 LGALS9 CLSPN HIGD1A KMT2C H2AZ2 CCNG2 PSAP LSM3 GCC2 CSF2RA KNL1 CDKN1A FTH1 C1QA MAF ODC1 LPIN1 ATAD5 CHST12 UBE2J1 TRAF1 RRM1 TAGLN2 ZDHHC12 HBEGF COXFA4 EIF1AY LSM4 LUC7L3 MAFF ABHD12 PPA1 RACK1 FANCI TMT1A HMGN3 IKZF1 CSF1R HLA-DMB RIPOR2 IL3RA PCSK7 CCL4L2 CRIP1 GNG7 DNPH1 GZMB SPINT2 CCND3 MECP2 SRP9 BANF1 BCL2A1 SSRP1 SIT1 TCF4 ANXA5 H2AX ZFP36L1 XRCC6 UGCG ELL2 NKTR CBX3 S100A4 RERE AQP3 DHFR CORO1B ORAI2 PARK7 GTF3C6 KCNMA1 DAAM1 AFF3 LGALS3BP CLN8 UHRF1 ADAM28 C12orf75 CDYL CD86 SAC3D1 TUT7 NSD1 RBM33 RALGPS2 PLP2 SEC61B NPM1 ADAP2 GPX4 TANK IFITM3 NDUFB2 DYNLL1 MCM4 TC2N CTSW SELL TRIM33 SOX4 TRAF4 YEATS4 ENTPD1 IQSEC1 CPVL FIBP TXNIP AIF1 NFATC2IP AKAP17A GBP5 GNA13 CD302 SMARCB1 APOL6 MAD2L2 NDUFB11 TLR2 TNFRSF1B MYL6 ICOS CKLF TCOF1 BTG3 ZRANB2 HMOX1 SAMSN1 SRP14 ARPC5L IL32 PRF1 ETS2 CDKN2D MZB1 DSTN TMEM109 NOPCHAP1 LDHA MEF2A CXCR4 CNPY3 SNRPE C1QC ETV6 NDUFV1 FCGR3A NLRC5 NME1 IKZF3 ARID5B SPIB TYMP MARK3 ALOX5AP COX8A WDR76 SLC1A3 ADRM1 PYHIN1 TYROBP GZMA RHOB CDC14A MZT2B HLA-DRB1 UQCRQ IL2RG VDAC3 ACTB SHMT2 GLUL CCNA2 LITAF IL13RA1 HNMT TM6SF1 IL2RB ITM2B PHTF2 FGL2 BTN3A1 UQCC2 XCL2 RAB31 LPP PLCG2 NDC80 SLC11A1 CKS1B LYZ STING1 FUS HLA-DMA TGFBI C1QB RNASE6 DUSP5 KLF6 STMN1 TACC3 DERL3 ADGRE5 DDX39A LAPTM5 CMTM6 TNFAIP3 DDX21 SNRPC GGA2 RAD21 KLF4 SF3B6 LMNA ARGLU1 NCAPG RAC2 CST7 SMAP2 SAMD3 RANBP1 LEPROTL1 MGAT1 ITM2A GZMH CD247 LAG3 PLAUR LAYN LSM2 GNG5 RBL2 SPP1 CENPM PCLAF TYMS SPCS1 CH25H UGP2 TGFB1 NCAPD3 ANAPC11 NFKB1 CDKN3 FCGR1A PTPRC MAPK1 LAT ARL6IP5 C5AR1 KLRG1 CXCL8 CD8B KLRF1 NUF2 HIRIP3 RPA3 B4GALT1 PHACTR2 NR4A1 CD14 HVCN1 APOE ARPC1B YWHAQ MPEG1 NUDT16 IER3 RNASET2 MED15 ETFB IFI30 AURKB IFNGR2 TNFRSF18 CXCL16 DAPP1 RAN SLC15A4 CD9 FYTTD1 DUT BPTF BLNK FOXP1 INTS6 ZNRF1 BCL2 DOCK4 SERP1 FPR1 XAF1 AKR1B1 MKI67 MNDA CNDP2 H4C3 CD7 BHLHE41 NDUFA12 RHOH EEF1A1 PHIP PYCARD CTSC TPX2 MDM4 NUPR1 AP1B1 CLEC2B PLTP PSMB8 ISG15 TIMM13 SELENOH CEBPB SIRAL2 CDC25B MCTP2 APOC2 CXCR3 SLC2A5 PCNA C3AR1 RNF130 CALM3 XBP1 SELENOP ST6GALNAC4 SYNE1 SYK RNASEH2C TXNDC17 GADD45B CENPE USP1 TUBA1C CEBPD ANKRD22 IFITM2 JAK3 KDM6B LTC4S P2RY13 EML4 RIF1 SMIM3 LGALS3 NFKBID PSMC3 PSMC5 ADGRG1 APOBEC3G PDE4D RESF1 DCK TRIB1 HLA-A GSTO1 PPIA MRPL51 DYNC2I2 SGO2 FCGR2A PRDX2 HLA-DRA MRPL11 NDUFS8 POU2F2 GABARAP SRGN PPP1CA CREBRF SCIN RHBDD2 SLC16A3 RASGRP1 ITGAX ILF2 LILRB4 SLC2A3 SLC31A2 CREM PTPN6 RBM26 AUTS2 MSR1 SLAMF1 UVRAG IL18 KMT2A BANK1 HMGN2 LDLRAD4 TUBA1B ICAM3 LY86 RRM2 BIN1 ACTG1 FTL AURKA H1-4 CD3D CD40LG MAST4 CXCR6 CMC1 CREG1 IDH2 CORO1C HELZ SPATS2L CD4 LIG1 RAB9A CPM CHEK1 HMMR ALDH2 C1orf21 APOC1 SOD1 CDT1 VEGFA S100A10 JCHAIN NSD2 SWAP70 C1orf162 GABARAPL1 TMIGD2 LCK EPB41L2 IRF7 TIMP2 TMPO SERPINF1 MFSD1 CCND2 PTMA SPOCK2 FOS PSMB3 PDIA6 GPR171 DNMT1 FAS SMC1A CCR7 LAIR1 ETF1 EBP ATM NUSAP1 GINS2 APP CCL4 GPCPD1 CACYBP EIF3L ODF2L PIK3AP1 BRCA2 CENPN SLC4A7 LTB IRF1 HCST HELLS NCOR2 ANXA1 FLNA COX6C NABP1 SLC7A7 CYBB SERPINB9 CLIC1 MCM5 NUCB2 PILRA CRTAM EPSTI1 BTG1 UBE2I ACSL1 PSMA2 IGSF6 LMNB1 CD83 BTK SH2D2A HAVCR2 AURKAIP1 GADD45A RASA2 SLC25A5 GLRX RBX1 RCAN3 PSMB1 APLP2 ARPC3 SAMHD1 MAP2K3 PRDM1 CHCHD10 SYNGR2 PDGFB KIF11 PSME2 IRF8 BRD1 RHOC CENPX ZFP36 VMP1 GZMM CCDC88A PIK3R1 CD55 SH3BGRL3 SRSF10 WDFY4 ANKRD11 VSIG4 PGAM1 SNRPF PSMB2 ANKRD13D SDF2L1 REL EMP3 KLF13 ARHGAP9 TIMP1 SKA2 STAT1 YWHAH CCDC50 APMAP EIF1B PIM3 NASP CTSZ SNRPD3 TAOK1 MARCKS TSPAN13 CFD SPON2 ABL2 SNRNP200 KIF22 CD3E A2M SRGAP1 SCAND1 CLINT1 MALT1 ATG101 HMGB3 TNFRSF9 SEL1L3 CD40 ANP32B MANF CNN2 TNIP2 COX5A SDCBP JUNB TRAPPC10 ARID1B CYTIP ZWINT MACROH2A1 SMCHD1 G0S2 PPP1R14B EFHD2 ANKRD28 SMIM14 CD8A DUSP4 MCM7 IL1B TPST2 IL7R VDAC1 CORO1A TMEM176B LILRA4 CD3G CSTA STK10 GNA15 PTTG1 COTL1 PLIN2 SECISBP2 GIMAP4 FKBP11 CD81 H2AZ1 BID ATAD2 BBLN CD164 MATK DCTN3 CD68 CENPK LY6E SNRPB STAB1 CCL3L1 UBE2T CAT HSD17B10 FEN1 PELI1 KIF20B SOD2 ICAM1 CBX5 ZFP36L2 NACA CLIC3 EEF1B2 SAT1 SND1 MS4A4A CD63 CD84 LAIR2 GSTP1 ARHGDIB AP2S1 MCM6 FYN WDR1 HMGA1 RAB11FIP1 CCT8 MOB1A FCGR2B IFITM1 JAML CLEC7A UBE2S TCF7 CYLD IKZF2 VSIR TOB1 EZR CD70 ANP32E CENPW TMEM106C CIITA CD82 XCL1 CD2AP HCK LYST PLD3 MEF2C ERH NIBAN1 AKAP13 RNASE2 ACP5 ERP29 LST1 MSI2 SINHCAF SH2D1A VMO1 PTGER4 CFL1 CTSS TRIM56 NUCKS1 IER5 LAT2 CTSL ANXA6 CTSB STRBP

Column: 41467_2021_26940_MOESM6_ESM.xlsx-D-DEG-Supplementary_Data_3_Seurat_based_clustering_of_all_intratumoral_lymphoid_cells_analyzed_by_scRNA-seq
Caption: Supplementary Data 3
Genes (601): CISH SKIL FDXR CTCF FAM107B JCHAIN PRKAG1 TREM2 NINJ1 MDM2 AP2S1 LAG3 ERAP1 CCNK DNAJB9 MKI67 BTN3A2 NR4A1 CXCR3 SLC25A5 PMEPA1 IER2 MARCKSL1 UBE2D1 CNN2 PHF3 ALG5 SF3B3 ICOSLG DCPS CD63 PRDX6 TMSB4X GSDMD FBXW11 CERS6 BIRC3 DDX3Y EIF2S2 PGLS HCST NABP1 PSMA7 LY6E GNB2 FTH1 PARVB SOX4 EXOSC6 BAX SUB1 ANKRD12 CCSER2 LBR TNRC6B FRYL NUCB1 CELF1 ITPR2 SHISA5 CCDC88B ETS1 STAT1 RAB8B POLR1D STAG1 CSRNP1 TRIM22 MAP3K11 RNASEH1 C1QB SNX9 IKZF1 SPP1 TIGIT CSDE1 SSH2 NUCB2 PTPRCAP ASCC3 RAB11FIP1 DAD1 HMGN2 CTLA4 TEX264 GCC2 P4HB UTRN IL2RA LILRA4 IL1B APC KMT5A CPNE3 GBP2 TRIM56 RHOF NIN P2RX5 TOX H2AC11 ICOS SLC38A1 VIM SFXN1 PARK7 TCERG1 COX7C PURA PRF1 CCDC69 TWF2 LAIR2 ASPM CXCL8 PSMA6 PSMB10 HLA-A CTSW PRRC2C RGCC ZMAT3 LAMTOR5 RHBDF2 SOCS1 ETHE1 PGK1 CTSA UBALD2 CD74 RAB1A TBC1D2B CANX ICAM1 UBE2L6 CCR7 CLIP1 GSTK1 GTF2F2 IL6ST MIF HIVEP2 CD81 THOC2 FAM120B ISCA1 DUSP4 SRRM1 PSMD3 RCAN3 PARP14 ATXN2 SLFN5 CXCL13 TXN EIF5A CRBN COX17 PDE3B ARAP2 DUSP2 ATF3 XRN1 LUC7L3 PTPRC RBX1 ZNF24 DUSP10 SAMHD1 GPI NUP58 CREM TRPC4AP SAMD9L UGCG NDUFB5 PTOV1 GSTP1 LENG1 MRPL20 TMPO ECH1 PRDX3 PDCD1 ZFP36L2 UBE3A SNX3 PSME1 HLA-B CCNH XAF1 ZNF148 ITM2C EIF2S3 EVI2A ATRAID MZB1 H1-3 TAP1 S100A9 PFN1 LSP1 SCIN ARID5B H1-10 LYST MAFB NCOR2 ZNF638 NCOA1 PRPF40A C3 TIMP1 IRF1 PSMD1 SLC66A2 H1-4 MVP SOD1 PRKX PSMB9 NKG7 CTSB DNAJB6 SMIM14 COPS4 LAMTOR1 EZR ICA1 CDC123 ATRX SEC61B EPSTI1 SAMD9 GDI2 EPB41 PTGER2 TRA2A FLNA EXOC8 GALM S100A10 NLRC5 SELENOK NKTR CH25H DDHD1 CHST12 CCDC93 KLRC1 ACYP2 IL2RB N4BP2L2 FBXW4 TLE4 ZRANB2 IRF9 ISG15 FCGBP MRPS12 HECTD1 SMG1 CCL3 MALT1 IMMT RAB9A ADGRE5 FKBP5 ARHGAP18 RALGAPA1 CD14 CMC1 GNA13 RBMS1 AKAP13 PDCD6IP CLIC3 BST2 CBFB DEF6 SLC38A2 EMP3 CD99 GLRX BOD1L1 GOLGB1 ELL2 HLA-DRB1 LTB RBPJ COX14 LITAF SOD2 PLCG2 HLA-E TCEAL8 ABHD17A CNTRL WARS1 NRDC CARD16 KRT86 B2M PRKCB SNX17 PDIA3 RBM33 ANKRD44 RGS1 APOE TMF1 GOLGA8A ESYT2 TGFBR2 FOXP3 KLF13 COBLL1 PLAAT4 ZYX CLEC2D SNRPB2 PPP1R14A GBP1 PRMT2 RIF1 ALDOA HSP90AA1 MED4 UHRF2 FABP5 CXCR6 CSK CFLAR KRT81 LILRB4 ARHGAP9 IL7R GPR155 PLEKHO1 ATXN2L PPIA PNISR NDUFB7 SH2D2A CMPK1 KPNA6 TSPAN14 CRIP1 PCNX1 COX7A2L PHLDA1 CENPE ZNF791 RIPOR2 CD226 SNRNP25 TAF9 CST7 RNF213 ITK HYCC2 QKI MARCKS CALM1 CREBRF NFKB1 IFITM3 THBD EMD SSR2 ARRB2 KLRD1 ADIPOR2 ETV7 MDM4 PAPOLA MRPL19 DCK CEBPB GBP5 SMAP2 CCL4L2 CD2 VHL FBXO34 POLR2G STK25 SLC7A6 YWHAB GLUL NCF1 NCR3 EIF2AK3 ARL6IP4 RAC2 IKZF3 CBX3 PSMA3 TAF7 SREK1 S100A6 SYPL1 CCDC107 ANKRD36 IKBKB SIRPG RBBP7 DENND4C HLA-C SELPLG BTAF1 CEMIP2 SSU72 SELL PIK3IP1 PPP1R14B CCL4 TTC14 RASSF1 REL THRAP3 SAMSN1 TYMP SETX RHBDD2 SKAP2 GNG2 SNX2 YBX3 PPP1CB PMAIP1 TNFRSF4 HMGA1 RCOR1 KIF3A HOPX CD7 RORA COPZ1 CXCL9 DDRGK1 SH3BGRL3 SERPINB1 CALM3 BRAP NLRP1 VMP1 TP53INP1 GBP4 CD84 EEIG1 TAGAP PAIP1 MANBA TYROBP ANXA6 TGIF2 ABHD3 C1QBP MRPL51 NEU1 BATF COPE ZNF292 UQCRB DNAJB1 SNX5 ZNF37A ODF2L NPC2 CYLD CTSC DDX6 PRMT9 ETV3 BAZ1A FCMR PPIB EEF1A1 LNPEP PHPT1 PPP2R5C SPCS1 LGALS1 CYB5D2 GZMB STRAP VPS13C GOLGA4 ARHGDIB FMNL1 CAPG CDC42SE1 MS4A7 RBM5 H1-2 PSAP TSHZ2 DDX17 RNASEK SETD2 PSMA2 GLIPR1 ATG2A TIMP2 KMT2A TTC3 SCAF11 SMPD3 H1-5 CYRIB PARP9 CALR NUBP2 AP2M1 IER3 MKNK2 SYNRG DNAJC7 AP3B1 ENTPD1 IFI6 ACTB ERAP2 LAP3 NFKBID ARF5 LINS1 TMIGD2 DNAJA1 DIP2A ANXA2 ZAP70 CREB3L2 ACADVL ACTG1 GPR171 PPDPF SMCHD1 PSME2 CD8B CCDC85B DGKZ HSH2D UBC KLF2 LACTB SELENOT PPP2R2D PYHIN1 UBAC2 ME2 YTHDF3 METRNL RESF1 SPCS2 DDX21 MYL12A IL4R TMEM259 HLA-DQA1 SUMO1 LMAN2 GZMK AGO2 PTGDS PNPLA2 HERC4 DDIT3 GPR183 GNB5 CCL5 FOSB TPT1 BAG3 TGFBI RASA3 IFITM2 C1QC SGK1 SMC4 ELK3 COX6C SP110 ADD1 MRE11 EEF1G CD52 GABARAP SYNE2 TUBA4A APOC1 NSD2 IFITM1 HLA-DRB5 CREG1 CALU FTL P2RY14 CD8A LCP1

Column: 41467_2021_26940_MOESM6_ESM.xlsx-D-DEG-Unnamed_7
Caption: Supplementary Data 3
Genes (600): ADD1 BAX PPP2R2D ICAM1 H1-10 CCR7 WARS1 CXCR6 PTGER2 H1-2 IFI6 IER3 NFKB1 RCAN3 HLA-DRB5 YWHAB METRNL SH2D2A ACYP2 SFXN1 MDM4 CEMIP2 SLFN5 NINJ1 LAG3 IRF9 RGS1 THOC2 SSR2 DNAJC7 FTL NRDC EEIG1 TRA2A CD74 SKIL PARP9 CNN2 MAP3K11 MZB1 ARAP2 RBM5 GBP2 RNASEH1 ARHGDIB IL7R SSH2 GNB2 SMPD3 SSU72 PDCD6IP ATRAID EIF2S2 SREK1 IKZF1 DCK FLNA SUB1 SYNRG ZMAT3 PMEPA1 TREM2 XRN1 TXN PPIB FAM120B LINS1 CSDE1 MRPL51 NLRP1 CTSW PSMB9 HYCC2 HSP90AA1 KPNA6 CALU IFITM2 RIPOR2 ETV7 SLC25A5 MRPS12 SELL ARID5B LGALS1 SOX4 CLEC2D AGO2 GBP4 CNTRL C1QB ITK CREG1 IFITM3 CD84 PLCG2 LMAN2 ECH1 PSMA3 PTPRCAP PSMA6 GTF2F2 SNX9 CYLD SMCHD1 FMNL1 TIMP1 SELPLG ZNF148 DAD1 SAMHD1 S100A6 UBALD2 RBX1 PPIA CCL4 ATF3 RHOF SETD2 CD7 COX6C ELL2 CTSA IFITM1 PLAAT4 TSHZ2 EZR STAG1 KLRC1 LENG1 IKBKB ZNF24 HCST POLR1D COPZ1 PMAIP1 IER2 ZNF638 SGK1 ICOSLG P2RX5 SMIM14 ITPR2 HLA-DQA1 SIRPG IL4R MIF NCF1 NLRC5 CDC123 SH3BGRL3 MKI67 SETX CCNH DCPS RAB11FIP1 SOD2 RAB8B MRPL19 ODF2L PYHIN1 CD8A SAMD9 GLIPR1 CREM CLIC3 CLIP1 FCMR ESYT2 STAT1 SHISA5 ARL6IP4 TWF2 NR4A1 P4HB DDIT3 COX7A2L RGCC CEBPB CMC1 ASCC3 PSME2 ABHD3 TRIM56 ARF5 UGCG ADIPOR2 LTB GLRX MYL12A AKAP13 STRAP APOE N4BP2L2 ZAP70 NABP1 CTLA4 SP110 GOLGA8A CARD16 SEC61B RHBDD2 CALM3 CHST12 PPDPF SNRNP25 RESF1 PRKCB QKI THRAP3 GPR171 MDM2 ADGRE5 LACTB RASA3 GDI2 MRPL20 HLA-E MKNK2 CST7 ETV3 NUCB1 KLRD1 IMMT MAFB COPS4 TYROBP RASSF1 PFN1 TNRC6B SELENOT DDX21 RBPJ HSH2D PTOV1 KLF2 FTH1 NCOA1 SNX2 PDE3B TEX264 EEF1G TNFRSF4 NUBP2 TAF7 CCDC107 TMEM259 ZNF292 PRKX PARP14 LY6E SNX3 JCHAIN GPR155 LAP3 COX17 CD2 SMG1 DEF6 SLC7A6 NFKBID SPP1 TIMP2 PGLS TBC1D2B TGIF2 FBXW4 NSD2 ANXA6 BST2 ELK3 FCGBP SMC4 IL2RB PRMT2 C3 RALGAPA1 DDHD1 PHLDA1 TMF1 PHF3 CALR DGKZ SPCS2 CD81 DIP2A GOLGB1 PAPOLA MS4A7 KRT86 SLC66A2 NUP58 COPE SUMO1 ZRANB2 PNISR TAF9 RCOR1 DNAJB9 SMAP2 HOPX H2AC11 CCDC88B NIN GLUL PSMA2 UBE2L6 UBAC2 EPSTI1 DNAJB6 SYNE2 DUSP10 CENPE CCDC85B CTCF EEF1A1 LITAF CCNK LAIR2 SAMD9L KLF13 HERC4 PLEKHO1 S100A9 ISCA1 MALT1 SLC38A1 UHRF2 HLA-A ZNF37A SELENOK CH25H TPT1 PNPLA2 RAB9A MARCKS TMPO CXCL13 SF3B3 CMPK1 ATG2A ERAP2 C1QC PPP1R14B GCC2 RBMS1 ARHGAP9 PPP2R5C YBX3 GALM CREBRF CALM1 DNAJA1 TGFBI SYPL1 EXOSC6 ICOS HECTD1 GZMB PRDX6 PRPF40A PARVB CPNE3 GZMK CXCR3 PDCD1 TGFBR2 TTC14 SKAP2 BOD1L1 FBXO34 CYB5D2 HLA-DRB1 IKZF3 UBC PSMA7 POLR2G VHL BTN3A2 P2RY14 CD226 GSDMD ETHE1 CXCL8 PRKAG1 AP2S1 IL1B KIF3A ATXN2 ABHD17A ITM2C CTSB EIF2S3 HMGN2 TP53INP1 BAG3 PSMD1 RBM33 MED4 ALG5 ACTG1 BAZ1A DNAJB1 H1-4 PRF1 TYMP VPS13C DUSP2 CDC42SE1 SRRM1 MRE11 GNA13 FOSB ICA1 DUSP4 SCAF11 BIRC3 GPI GNB5 ISG15 PAIP1 ZFP36L2 SNRPB2 EXOC8 IL6ST FBXW11 UQCRB CRIP1 PPP1CB LUC7L3 TOX ZNF791 RBBP7 TIGIT DDX17 KMT5A CD99 MARCKSL1 PRRC2C LAMTOR1 FRYL B2M REL DDRGK1 CISH ZYX CTSC ACTB RNF213 PSAP AP2M1 NKG7 CSRNP1 SOD1 FAM107B CCSER2 SNX17 ENTPD1 KMT2A DENND4C GBP5 COBLL1 APOC1 NDUFB5 PCNX1 UBE2D1 UBE3A XAF1 CD8B ETS1 CBX3 GSTP1 ARRB2 STK25 HIVEP2 ME2 ARHGAP18 UTRN CCL4L2 BTAF1 APC HMGA1 RAB1A SCIN TTC3 CXCL9 PHPT1 HLA-B GBP1 LAMTOR5 EMD CD14 PTGDS BRAP CCDC69 CYRIB LILRA4 AP3B1 PARK7 RHBDF2 EPB41 SLC38A2 H1-5 TSPAN14 TAP1 NDUFB7 VIM LNPEP SOCS1 TRIM22 GPR183 PSMB10 PURA ALDOA CANX FDXR NPC2 DDX6 TRPC4AP YTHDF3 GABARAP ATRX NCR3 HLA-C ANKRD36 MANBA CSK DDX3Y CELF1 H1-3 CD52 KRT81 SNX5 LCP1 FABP5 SPCS1 VMP1 RAC2 S100A10 NEU1 TCERG1 RIF1 ANXA2 COX7C CREB3L2 CCL3 GNG2 BATF TAGAP ATXN2L TCEAL8 ANKRD44 IRF1 EIF2AK3 GOLGA4 IL2RA SAMSN1 RORA PIK3IP1 CERS6 CCDC93 ACADVL CCL5 PPP1R14A EMP3 EVI2A NKTR TUBA4A C1QBP CD63 GSTK1 CFLAR PSME1 LILRB4 NCOR2 CBFB COX14 PDIA3 LYST PTPRC LSP1 PSMD3 MVP CAPG PRDX3 TMIGD2 LBR FOXP3 EIF5A ANKRD12 NUCB2 PGK1 ASPM CRBN TMSB4X TLE4 SERPINB1 PRMT9 FKBP5 RNASEK ERAP1

Column: 41467_2021_26940_MOESM5_ESM.xlsx-A-Markers-Supplementary_Data_2_Seurat_based_clustering_of_all_intratumoral_CD45_cells_analyzed_by_scRNA-seq; 41467_2021_26940_MOESM5_ESM.xlsx-A-Markers-Unnamed_7
Caption: Supplementary Data 2
Genes (95): CBLB TIMP1 HSP90AA1 ISG20 ARAP2 DYNLL1 DUSP4 SEPTIN7 LYZ STMN1 CDC42SE2 PLCG2 NKG7 RESF1 SEC61G ZBTB20 AKNA FGL2 SYNE1 CD48 ACAP1 RNASE1 AHNAK MT3 HSPA1A GFAP TXNIP S100A10 THBS1 PTPN7 IL32 RNF19A CASP8 SMCHD1 LCP1 CEMIP2 DOCK4 EZR HSPH1 LYST NABP1 MARCKSL1 DUSP2 HSPB1 C3 SOX4 DST RUNX3 CLU HSPA1B S100B CKB HLA-F HLA-DRA SYT11 FRMD4A TUBB BTG1 STK17A HCST PDCD4 DNAJB1 BEX3 HLA-DRB1 S100A9 CCL5 SLC11A1 SELENOW NIBAN1 LEPROTL1 STK17B SLC1A3 ITGA4 RAC2 CD74 DNAJA4 PPP2R5C CCSER2 SYTL3 FYN CRYBG1 DSTN SPP1 SRI GTF2I ABL2 PRDX2 APOBEC3G VIM VCAN CYTIP S100A6 TUBA1A IL7R CD52

Column: 41467_2021_26940_MOESM5_ESM.xlsx-D-DEG-Supplementary_Data_2_Seurat_based_clustering_of_all_intratumoral_CD45_cells_analyzed_by_scRNA-seq; 41467_2021_26940_MOESM5_ESM.xlsx-D-DEG-Unnamed_7
Caption: Supplementary Data 2
Genes (124): IL1B MT-ATP8 HLA-DQB1 KRT17 CNP CCL4L2 VAMP5 STAT1 SRGN CLU ZFAND5 SERPING1 HLA-C C1QB ATP6V0C G0S2 FOSB MT-ND4L CCNH CKB LY6E LGALS3BP DNAAF1 MT2A CXCL2 EGFR IFIT1 FCGBP VCAN HLA-DPB1 HLA-DRB1 CEBPD CHCHD2 IRF1 LYZ HSPA1B CCL20 CCT6A SOCS3 RANBP2 TUBA1A ALDOA S100A9 SOD2 CALHM6 SLC2A3 RPS17 DCTN2 GLUL IFI6 RPS29 CH25H MT-ND6 MT1X HSPA6 TIMP1 RNF213 CTSL VSIG4 CDK4 VMP1 RPL17 S100A4 METRN IFITM3 IFI27 MERTK CXCL3 PLAUR KCNMA1 LAPTM5 OS9 HLA-DQA1 NLRP3 DDIT3 PFKFB3 ISG15 CEBPB NAMPT NME2 CTSB GAP43 C1QC EEF1G PDK4 PTN TXNIP OLR1 CXCR4 AREG RPL36A GABARAP GBP5 PLTP CD14 S100A8 GNLY TYROBP HAMP C1QA FN1 FCER1G ATP1B3 NDUFB2 PTPRZ1 OLFML3 CD74 HSPB1 IFITM1 HLA-DPA1 CXCL8 ZFP36L1 MT3 SPP1 GRN SAT1 NIPSNAP2 PLIN2 GBP1 HLA-DRB5 HLA-DRA MT-ND3 CD163 S100A16

Column: 41467_2021_26940_MOESM14_ESM.xlsx-Supp_Figure_2e-Unnamed_0; 41467_2021_26940_MOESM14_ESM.xlsx-Supp_Figure_4d-Unnamed_0
Genes (21): CD33 CD4 CCR7 CD69 IL7R NCAM1 CD274 ENTPD1 CD19 CD27 CCR6 ICOS CCR4 CTLA4 TIGIT CD38 HAVCR2 MRC1 TNFRSF9 CD14 FUT4

Column: 41467_2021_26940_MOESM11_ESM.xlsx-A-Markers-Supplementary_Data_8_Seurat_based_clustering_of_the_monocyte_subset_of_the_myeloid_compartment_in_the_scRNA-seq_analysis
Caption: Supplementary Data 8
Genes (367): FEZ2 RBP7 TRMT6 GLS TNFAIP3 NICOL1 SULT1A1 ITM2B TREM2 AUP1 ADM DUSP6 CRIP1 PRDX1 S100A6 CTSD LILRA5 METTL9 GNAI3 BNIP3 LGMN CD48 ASPH PRAM1 FAM162A VSIG4 ARHGAP9 CTSC ITGA4 ARRDC3 MAFF ERO1A SLC16A10 P4HB ABCA1 POU2F2 COTL1 EHD1 CYP27A1 VEGFA C19orf38 ADD3 DOCK4 PET100 PPIF THBS1 NLRP3 EGR1 TNFSF10 NME1 CSNK1D MNDA PRPF38B CANX KDM6B NDUFB9 SOCS3 CAST NRP1 CAPG MS4A4A EVL CCL3 CD109 ALOX5AP UQCR11 DGKZ INPP5D TGFBI HSP90AA1 ETS2 POLE4 VPS37B SDS TUBA1B ENG RPAIN HK2 RGCC IER3 CTSZ MSR1 EIF5B DUSP2 CKAP4 MPEG1 SLC2A6 MAP2K3 JAML FCN1 ETV6 APOBEC3A CLEC5A GPR183 CSTA HLA-DPA1 ITGAL RGS2 CDC42EP3 CCL3L1 LILRB1 EREG IFI6 PRDX2 CXCL3 RALA APBB1IP LILRA1 LYN CKLF ENO1 BTG1 HLA-DQA1 SLCO2B1 S100A9 RGS1 FGR LST1 WARS1 IL1B ANGPTL4 PDE4DIP BIRC3 SOD2 DCTN3 ARL5B MSRB1 ADAM28 DHRS3 LCP2 FCGR3A OLR1 SELL ISG15 AURKAIP1 TBL1XR1 CD55 ATF3 CD163 USP14 ADGRE5 RIPOR2 NUP214 LILRB2 C1QB CXCL8 RGS19 PRPF40A SMS BNIP3L ERRFI1 TSPO GCA MIDN EVI2B IL1R1 ELOB OSBPL8 CH25H ATF5 APOC1 CLEC12A PLAUR ZFAND5 ISCU CSF3R SPN MRPL20 FN1 CXCR4 RNF144B CCL4L2 RNASE1 RAD21 DUSP4 FPR2 ZNF638 CSTB MMP19 IFITM3 PNP ITGAX TDG SQSTM1 PRDM1 CCL4 C1QBP C1QA PRKCB ANXA5 PLTP RB1 CD93 TMF1 FTL CCL20 BIN2 CTSS LYZ PDE4B HLA-DRB5 CDCP1 STMP1 MAPK6 LIMD2 PSME2 COXFA4L3 TSC22D3 MBP SIGLEC10 SERPING1 CASP1 HSP90AB1 FNDC3B LGALS9 GBE1 HSP90B1 S100A12 MAPKAPK3 LYST CCDC71L PILRA G0S2 PELI1 RRP7A PTGS2 NFKBIZ TLR2 FBP1 KIAA0930 IER5 ELL2 ARHGAP18 APOE BASP1 ICAM1 CXCL2 SPP1 SMAP2 TESC PIK3CB NAP1L1 ETFA AHNAK GMFG GPNMB S100A8 MED15 IFITM2 KLF2 STING1 IL10 NDRG1 YWHAH ITGB1 GPSM3 PLCG2 GPR84 S100A4 AREG BZW1 CD81 AFF4 PLP2 ICAM3 TALDO1 STAB1 CORO1B EIF4E PIP4K2A RNF19B MDM4 CHST15 LRG1 CCDC69 IL1R2 PMP22 CFP PHLDA1 FNDC3A MYO1F PLIN2 CTSL HMOX1 LGALS2 RALGDS ADD1 PHACTR1 IL1RAP ANP32A PDIA3 SERPINB1 TMEM248 NOP53 ABL2 C3 CD9 CALR AGTRAP CDA CD74 DNAJB1 STOM TCF7L2 SDC2 BCAT1 PTPRC RHOH MIF GLUL PAG1 FOSB FABP5 CD300E NAAA IL1RN SLC16A3 SDC4 ABI3 MX2 MRC1 LMAN1 TKT FPR3 PLEK MMP14 GADD45B CD83 TNFAIP2 LGALS3 CYTIP RETN PECAM1 GBP2 P4HA1 FNIP2 CLEC4E MGST1 RALB MS4A7 SNAPC1 PLBD1 PDK4 RHOC SOD1 GPI EMP3 USP4 PTPN12 FCGR2B NDUFB1 PGD C1QC SPHK1 AP1S2 CD82 CSK PKM ZFYVE16 MARCO NFKB1 LRRC25 SELPLG TGM2 CD52 LMNA WASHC4

Column: 41467_2021_26940_MOESM11_ESM.xlsx-A-Markers-Unnamed_7
Caption: Supplementary Data 8
Genes (366): G0S2 HLA-DPA1 ASPH RGS19 ARHGAP18 PELI1 STOM POLE4 CXCR4 CTSL CD9 CAST WASHC4 BCAT1 ITGB1 CLEC4E STAB1 TUBA1B CAPG MYO1F CANX PIP4K2A PRDX2 PLBD1 SULT1A1 CD109 EHD1 ELOB IFI6 MPEG1 PHLDA1 ATF5 SMS C1QA C1QB SNAPC1 FNDC3B ALOX5AP ERRFI1 ABCA1 RNASE1 HSP90AB1 TLR2 MED15 FN1 MAPKAPK3 TSPO FTL COTL1 PILRA ADGRE5 TNFAIP3 ADAM28 AGTRAP BIN2 FBP1 VEGFA LGALS9 BTG1 MS4A7 IER5 USP14 THBS1 DHRS3 CFP SDS IFITM3 IL1RAP CTSC MMP14 PGD FCN1 MSRB1 GMFG SLC16A3 OLR1 PRAM1 CTSS PAG1 GLS TNFSF10 MIF SDC4 CKAP4 ETS2 SERPINB1 FNIP2 RPAIN GBP2 BIRC3 CLEC5A EVL PECAM1 EIF5B NDRG1 FOSB SELL PKM MX2 CRIP1 PDE4DIP MS4A4A PIK3CB TSC22D3 RAD21 ELL2 IL1R2 ABL2 LILRB1 CDCP1 ENG APOE COXFA4L3 CXCL2 ATF3 PDIA3 CD81 MAP2K3 NRP1 SOD1 PLP2 RNF144B TREM2 PLIN2 CORO1B RALB AREG MRPL20 S100A12 TMF1 PET100 PLCG2 ADD1 HLA-DRB5 MAFF ANP32A CSK EREG RGCC NDUFB1 CD48 GPI AP1S2 GNAI3 FPR2 PTPRC LST1 GPR183 CALR ICAM3 ANXA5 MDM4 LMAN1 CD52 STING1 LGMN JAML PTGS2 FPR3 ITGAX SDC2 S100A6 WARS1 LYZ DUSP2 STMP1 LILRB2 PLAUR CXCL3 RRP7A MGST1 PLEK TDG TGM2 CSTB LYST CCL20 SLC16A10 ZFAND5 KDM6B MBP NICOL1 RB1 CDC42EP3 BNIP3 IFITM2 ZFYVE16 FABP5 DOCK4 IER3 CTSZ NDUFB9 LRG1 NME1 CD163 AHNAK ENO1 IL1B UQCR11 AUP1 FEZ2 POU2F2 SLC2A6 CDA PDK4 PRPF38B ADD3 FCGR2B SOCS3 GPNMB CCL3L1 TBL1XR1 MARCO CASP1 C19orf38 EVI2B CD55 MAPK6 ETFA CCL4L2 ISCU RGS2 PHACTR1 CSTA ERO1A SOD2 ARHGAP9 LILRA1 CKLF LIMD2 ITM2B CD93 NFKBIZ RALA CSNK1D FGR ITGAL APBB1IP HSP90B1 CCDC69 EMP3 MIDN S100A9 CXCL8 HMOX1 APOC1 MNDA ANGPTL4 LMNA RHOH GBE1 CD82 CYTIP MMP19 YWHAH SMAP2 CD300E CCDC71L GPSM3 S100A8 HK2 METTL9 TNFAIP2 MSR1 TRMT6 TMEM248 RNF19B IL1RN DUSP4 VSIG4 TCF7L2 HLA-DQA1 EIF4E SIGLEC10 LILRA5 IL10 PNP CYP27A1 SERPING1 C3 ISG15 P4HB HSP90AA1 CHST15 S100A4 RETN FAM162A ICAM1 NAAA VPS37B GCA CTSD ARL5B ABI3 BZW1 PRDM1 GLUL NOP53 RHOC MRC1 KLF2 KIAA0930 GPR84 PMP22 OSBPL8 SELPLG C1QBP CD83 EGR1 LGALS2 AFF4 NAP1L1 PSME2 FNDC3A C1QC PLTP AURKAIP1 ARRDC3 CD74 RIPOR2 DCTN3 FCGR3A ADM PPIF CLEC12A APOBEC3A LCP2 LGALS3 CCL4 PRKCB USP4 RBP7 CCL3 BNIP3L IL1R1 TALDO1 SPN LRRC25 ETV6 TKT BASP1 RALGDS GADD45B PRDX1 NUP214 NFKB1 DNAJB1 PDE4B PTPN12 CH25H NLRP3 ZNF638 SPHK1 DGKZ CSF3R DUSP6 P4HA1 SLCO2B1 ITGA4 SPP1 INPP5D TESC RGS1 SQSTM1 LYN TGFBI

Column: 41467_2021_26940_MOESM11_ESM.xlsx-D-DEG-Supplementary_Data_8_Seurat_based_clustering_of_the_monocyte_subset_of_the_myeloid_compartment_in_the_scRNA-seq_analysis; 41467_2021_26940_MOESM11_ESM.xlsx-D-DEG-Unnamed_7
Caption: Supplementary Data 8
Genes (329): SLC16A3 EIF4A2 CALHM6 PLAAT4 MIF APOL6 BOD1L1 PDE4B CCL3 FBP1 SLC38A2 CXCL10 C1QB CCL20 HLA-DMB HLA-DQA1 IL1R2 SERPINA1 IFIT2 SNX10 GNB4 PTGS2 JMJD1C METRNL JUND UBE2D1 PHLDA1 MX1 TFRC EREG DDX60L MICAL1 NCF1 CLEC4E ALOX5AP HLA-DRB1 SERPINB2 SEC61G TNFSF13B ABL2 C1orf162 ANKRD22 GLIPR1 LGALS9 CCL4 KCNMA1 PLEKHO1 CCDC71L SLC11A2 WTAP WDR83OS HLA-DRA ITGAX G0S2 GGA2 STOM PHC2 TMEM179B HMOX1 PET100 NPL NUS1 GBP5 CFD SLAMF8 LAMTOR4 ARF5 SLAMF7 H1-10 MCEMP1 MIS18BP1 HAVCR2 LGALS1 ZYX ISG15 NR4A1 MRC1 VAMP5 IRF7 HIGD2A C1QC P4HA1 ENO2 LGALS3BP ANXA1 TRIM22 HK2 WARS1 IL32 RIPOR2 SRSF4 ALDOA NAMPT FCGBP PSMA6 CXCR4 BNIP3 SGK1 ARL4A ZFP36L2 HLA-DRB5 SDCBP TOMM20 SEC14L1 CXCL8 ITGB2 CST3 PPA1 C1QA CCL2 SAMD9L RAC2 LAPTM4A TMED10 DNTTIP2 NME2 SPI1 CELF2 HLA-C APOE ERRFI1 LYZ LDHA APOC1 CD163 APLP2 CEBPB OLFML3 RGS19 TAMALIN C19orf38 CTSD AZU1 CD74 NFKBIA TMF1 UTRN DNAJB1 IFNGR1 CYBA TGFBI HLA-DPA1 CXCL9 RHOB VEGFA SERPINE1 PHACTR1 CTSL SYNGR2 LYAR TMEM176B IL2RA IFI27 STAT1 CTSS TMEM158 MS4A6A EPSTI1 LIMD2 CD37 IFITM2 GSTK1 HSP90B1 MAPK6 LRRK2 DUSP2 POLD4 FKBP5 ARHGDIA LY6E FOLR2 IFI35 CHCHD10 LILRB1 CYP27A1 FXYD5 TIMP1 TMEM219 THBD LGALS2 MAN2B1 GABARAP PNPLA8 IL1RN SLC16A10 PARP14 UBA52 RNASEK SLC2A1 ACSL1 VCAN ZEB2 CCL3L1 CANX IFI6 AREG IER3 GBP4 APOBEC3A RALGDS ARHGAP18 IFITM1 PSME2 PTPRC CXCL5 PSMB10 CLEC5A EHD1 NME1 CYTH1 JAML SET CD300E B2M CD48 ENO1 CXCL1 GIMAP4 IFIT3 ZBTB16 TNFSF10 SERPINB9 VSIR LAP3 NDRG1 TRAPPC5 BIRC3 RNASE1 FYB1 HLA-DMA UBE2L6 IRAK1 SYAP1 ACTB ANGPTL4 CRIP1 EEF1G BCL2A1 TFPI CD93 NFKBIZ SLC1A3 ANKH SERPING1 IFITM3 GBE1 PLIN2 S100A9 HSP90AA1 LDHB IRF1 PSMB8 ALCAM CXCL3 NR4A3 GBP2 ELL2 PFKFB3 GBP1 CHST15 FCGR1A MARCKS VMP1 IDO1 AOAH PSMB9 ICAM3 SEPTIN7 CD63 LRPAP1 YPEL3 ADGRE5 ZFP36L1 PSME1 CXCL2 IL1B C3 ABHD5 HLA-DPB1 FTH1 MDM4 CORO1A AQP9 CCL4L2 PLAU WDR26 DHRS3 CD14 TAP1 RETN SP110 ACIN1 ADA2 ADM CASP4 ARPC1B ALDH2 RNF213 PLAC8 ATF4 YBX1 LMNA SNAPC1 S100A8 JPT1 ISG20 POLR2L RGS10 IL10 CSTB IVNS1ABP TNFSF13 FCN1 SPTLC2 HLA-DQB1 CCL5 SLC2A3 FGL2 SPP1 DICER1 VASP ERO1A BAG3 SDC2 IGFLR1 SPAG9 S100A12 THBS1 MARCO
